Source: Rummagene, which extracts columns of genes from supplementary tables. Genes are given as human symbols even where the study used another organism, and not in the table's order.

Genes (8): CAMP, NLRP3, CTSG, DEFB1, S100A9, LCN2, NLRP6, PI3
Column: 43556_2026_664_MOESM1_ESM.docx-1-Unnamed_0; 43556_2026_664_MOESM1_ESM.docx-2-Unnamed_0

Paper: PMC13789925
